Source: Rummagene, which extracts columns of genes from supplementary tables. Genes are given as human symbols even where the study used another organism, and not in the table's order.

Genes (9): ADRA2A ANKK1 COMT DDC DRD2 DRD3 FKBP5 SLC18A2 SLC6A3
Column: v1.xml-Table_2-Unnamed_2

Paper: PMC6908809
